Gene lists read by software from the paper's tables and supplementary files (Rummagene). Names were converted to human gene symbols, whatever the organism studied; row order is not kept.

Genes (6): SDHA, CEBPA, TP53, MSH6, PALB2, DNMT3A
Column: v1.xml-Table_2-Gene_Chromosome; 41467_2026_78170_MOESM4_ESM.xlsx-Supplementary_Data_2-Unnamed_14

Genes (187): RPL35A, ITK, ERCC2, RPS10, MLH1, FANCF, RPL15, HRAS, SDHD, RPL31, IKZF1, XPA, FAS, TSC2, RIT1, NF1, RAF1, RB1, NBN, RPL27, ATM, BAP1, ERCC4, FANCE, POT1, EPCAM, TP53, NSD1, UBE2T, CEBPA, RPL36, MAPK1, FANCB, ALK, TERT, ERCC6, MAX, STK11, FANCI, SUFU, RFWD3, SOS2, DLST, LZTR1, RAD51C, RET, ERCC3, RPL5, TRIM37, MEN1, ETV6, MDH2, BRCA1, L2HGDH, POLE, ABCB11, ELP1, PTEN, FANCM, TINF2, CREBBP, PARN, PPP1CB, RPS27, TRIP13, PRKAR1A, WRN, MAD2L2, CDC73, HAVCR2, NAF1, MSH6, LIG4, RPL26, ERCC8, TRIM28, RPS17, RPS19, RTEL1, REST, RPL18, RPL23, FAAP100, RAD51, XRCC2, PAX5, DIS3L2, GPC3, EGLN1, RPS24, RPS26, SMAD4, RPS15A, BUB1B, PHOX2B, SAMD9, SAMD9L, DDB2, PALB2, GATA1, SDHB, BRIP1, KMT2D, WRAP53, RECQL4, PIK3CA, CTLA4, NHP2, APC, SLX4, SBDS, PTPN11, ERCC5, IDUA, XPC, WAS, BRCA2, A2ML1, FANCA, FANCD2, GPR161, TSR2, CD70, BLM, CEP57, MSH2, SHOC2, KIF1B, MAP2K1, EZH2, MAP2K2, ACD, SMARCE1, KRAS, CTC1, POLH, CDKN1C, TMEM127, WT1, FBXW7, RPS5, EGLN2, FH, BMPR1A, EPAS1, GATA2, DICER1, SDHA, SETBP1, TSC1, CD27, NRAS, FANCG, CBL, ERCC1, VHL, RASA2, RPS15, RPL35, SDHAF2, SOS1, PTCH1, RPL9, FANCC, AIP, RRAS2, RPS29, SH2D1A, STN1, DKC1, RRAS, SDHC, MRAS, RPL11, SMARCA4, CTR9, PDGFRA, RPS7, RPS28, FANCL, SMARCB1, BRAF, RPS27A, RUNX1, NF2, NOP10, PMS2
Column: 41467_2026_78170_MOESM3_ESM.xlsx-Supplementary_Data_1-Supplementary_Data_1_Gene_list_used_in_this_study_The_list_was_developed_in_2020_and_used_throughout_the_study; 41467_2026_78170_MOESM3_ESM.xlsx-Supplementary_Data_1-Unnamed_1

Paper: PMC13619629
